Paper: PMC3955874 (part 1 of 3)
Gene lists read by software from the paper's tables and supplementary files (Rummagene). Names were converted to human gene symbols, whatever the organism studied; row order is not kept.

Column: Data_Sheet1.XLSX-Sheet1-EPO
Caption: Click here for additional data file
Genes (485): ABCC6 ACSL1 ACVR1 ACVR1B ADA ADAMTS4 AGER AKT1 ALAD ALAS1 ALAS2 ALB ALDOA ALDOB ANGPT1 ANGPT2 ANK1 ANKRD54 ANKS1A APOA2 ARAF ARHGEF7 ARNT ARNT2 ARPC3 ATF1 ATG9B ATXN2L B3GNT6 BAD BAG5 BAK1 BBC3 BCL11A BCL2 BCL2L1 BCL2L11 BCL3 BDNF BLOC1S5 BNIP3L BPIFB1 BPY2 BSND BTG1 CA1 CA12 CA9 CARD8 CARD9 CASP1 CASP3 CASP9 CAT CBL CCN2 CCR8 CD177 CD33 CD34 CD40 CDC25B CDC25C CDK2 CDKN1B CEBPG CINP CISH CLCNKA CLCNKB CLDN5 CLEC11A CLEC18A CLGN CNOT8 CNTN5 COL1A2 COXFA4 CR1 CRABP1 CRABP2 CREB1 CREB3L3 CRKL CRLF2 CRP CSF1 CSF2 CSF2RA CSF2RB CSF3 CSF3R CUL2 CXCL12 CYBB CYBRD1 CYGB DAPK2 DBT DDAH1 DDAH2 DDX39A DEFB1 DGCR2 DKC1 DLL4 DLX1 DLX3 DLX4 DLX6 DNTTIP2 DOK2 DPM1 DYNLL1 DYRK3 EDARADD EDN1 EDNRA EEF1D EFNA3 EFNA4 EFNB1 EFNB2 EFNB3 EGLN1 EGLN2 EGLN3 EIF3D EIF4G1 ELAVL1 ELMO1 ELOB EMP1 EP300 EPAS1 EPHA1 EPHA2 EPHB4 EPHB6 EPOR ERC1 ESRRA FCGRT FIP1L1 FLT1 FLT3 FLT3LG FLT4 FOS FOSL1 FOXO3 FOXO6 FRZB FTHL17 FTL FTMT FXN GAB1 GAB2 GATA1 GATA2 GATA3 GATA4 GATA5 GATA6 GDF15 GDF2 GFI1B GHR GJA4 GKAP1 GLRA1 GNAS GNB2 GPR162 GPR37 GPX1 GRB2 GRN GYPB GYPE HAMP HBA1 HBA2 HBB HBD HBE1 HBG1 HBG2 HBM HBQ1 HBS1L HBZ HCLS1 HEPACAM HESX1 HFE HIF1A HIF1AN HIF3A HJV HLX HMBS HMOX1 HNF1B HNF4A HNRNPL HNRNPLL HPCA HSPA1B HSPA1L HSPA2 IFNGR1 IGF1 IGF1R IGF2 IL10 IL11 IL12B IL1A IL1B IL2 IL3 IL3RA IL5 IL6 IL6R IL7 IL9 IL9R INS IREB2 ISYNA1 ITCH ITGA2B ITGB3 JAK1 JAK2 JAK3 JUN JUNB JUND KANK2 KCTD2 KDR KIT KITLG KL KLF1 KLKB1 KMT2E KRT84 KSR1 LCN8 LDHA LIF LIFR LMO2 LPL LYN MAEA MAP1B MAP3K14 MAP3K8 MAPK1 MAPK14 MAPK3 MAPK8 MAPK9 MAPKAPK2 MAPKAPK3 MAPKAPK5 MB MCL1 MECOM MEOX2 MET MIXL1 MKS1 MLF1 MMP1 MMP3 MPL MRTFA MST1R MT1X MYB MYC MYLK MYO15A NAAA NAB2 NACC1 NANOS1 NANOS2 NANOS3 NCK1 NEDD4L NFATC2 NFE2 NFKB1 NFKB2 NFKBIA NGLY1 NOS1 NOS2 NOS3 NOX4 NPAS1 NPTN NR0B2 NR1I2 NR2C2 NR2F1 OAS1 OAT OLFM2 OLR1 OSM OSTC P2RY8 P3H2 P4HA1 P4HA2 P4HA3 P4HTM PAGE1 PAIP2 PDGFA PDGFB PDGFRB PF4 PGF PGK1 PHKG1 PIGA PIK3C2G PIK3R1 PILRB PKLR PLAAT4 PLAU PLCG1 PLEKHH2 PON2 PPARGC1B PPM1A PRDX1 PRDX2 PRKCD PRLR PRRX2 PSMC5 PTGS2 PTH PTPN6 PTPRC RABEP1 RAPGEF1 RARA RARB RARG RARS1 RASGRP1 RBM15 RBM39 RCAN1 REN RETREG1 RGMA RNF139 RNF2 RNF213 RPL11 RPL28 RPL35A RPP30 RPP38 RPS10 RPS14 RPS17 RPS19 RPS24 RPS26 RPS7 RUNX1 RXRA RXRB RXRG SAC3D1 SARNP SCN2A SCUBE2 SEC23A SEC23B SEC24B SERPINB2 SERPINB7 SERPINE1 SERPINF1 SETD2 SGK1 SH2B3 SH3BGRL2 SHC1 SLC11A2 SLC12A1 SLC25A44 SLC2A1 SLC35A1 SLC39A1 SLC39A10 SLC40A1 SLC49A4 SMAD1 SMAD6 SMAD9 SMARCB1 SOAT1 SOCS1 SOCS2 SOCS3 SOCS6 SOCS7 SOD1 SOD2 SORD SPI1 SPTA1 STAT1 STAT2 STAT3 STAT5A STAT5B STAT6 STK10 SUPT16H TAB2 TACC1 TACC2 TAL1 TCN2 TECR TEK TERF1 TERT TET2 TF TFR2 TFRC TGFB1 THBS4 THPO TIMM44 TIMP1 TIMP3 TINF2 TMEM183A TMPRSS6 TNF TNFRSF10B TNIP2 TPO TRAF6 TSPYL1 TYK2 TYMP UBA5 UBAC1 UMOD USF2 VAV1 VDAC1 VEGFA VEGFB VHL WDR83 WRAP53 XIAP YY1 ZC3H15 ZFPM1 ZNF157 ZNF185 ZNF41

Column: Data_Sheet1.XLSX-Sheet1-LIF
Caption: Click here for additional data file
Genes (484): A1BG ABCA12 ABCC2 ABCC3 ACOD1 ACTA1 ADCYAP1 AFMID AKT1 ALB ALPI ALPL APOE ARHGEF7 ATF3 AUH BANF1 BANF2 BATF BCL2 BCR BDNF BIRC5 BMP1 BMP2 BMP4 BMS1 CA10 CABP1 CACNA1C CACYBP CALCR CASP3 CAVIN1 CBARP CBX8 CCL2 CCL4 CCL5 CCNK CCR5 CD4 CD40 CD58 CD6 CD80 CD86 CD8A CDA CDH11 CDH16 CDK2AP1 CDKN1A CEBPB CEBPD CGA CHAT CHRM1 CHRM2 CHRM3 CHRM4 CIITA CIMIP4 CISH CLC CLCF1 CLEC11A CLEC16A CNNM1 CNOT8 CNTF CNTFR CNTN2 CNTN6 COPB1 CRH CRIPTO CRX CRYAB CSF1 CSF1R CSF2 CSF3 CSF3R CST3 CTF1 CTNNB1 CTXN2 CXCL10 CXCL8 CXCR4 CXXC1 CYP26A1 DACT1 DAPK3 DCLRE1B DDX4 DEFB1 DEFB103B DEFB4A DHFR DIAPH2 DKK1 DKK2 DNMT1 DNTT ECEL1 EDN1 EDN2 EFNB1 EGF EGFR EGLN1 EGR1 EIF3C ELF4 EP300 EPO ERAL1 ERBB2 ESR1 ESRRB ESX1 EWSR1 EZR FFAR2 FGF1 FGF18 FGF2 FGF20 FGF4 FGF5 FGFR3 FLT3 FN1 FOS FOSL1 FOSL2 FOXQ1 FSTL3 FUT4 FZD8 GAB1 GABRA4 GABRG1 GADD45B GAL GALC GAP43 GATA3 GATA4 GATA6 GBX2 GDI1 GDNF GFAP GHR GLB1 GNL3 GPC5 GPRC5A GPX7 GRB2 GSAP GSK3A GSK3B GZMB HAND1 HBG1 HBG2 HDAC1 HEG1 HES3 HES4 HES5 HGF HGS HHAT HIF1A HLA-A HLA-C HLA-DQA1 HLA-DQB1 HLA-DRA HLA-DRB1 HLA-DRB5 HLA-G HMOX2 HNF1B HOXA10 HOXA11 HPS4 HRAS HSD17B3 HSD3B2 ICAM1 IFNA1 IFNA2 IFNAR1 IFNAR2 IFNB1 IFNG IFNGR1 IFNGR2 IGBP1 IGF1 IGF1R IGFBP3 IL10 IL10RA IL10RB IL11 IL11RA IL12A IL12B IL12RB1 IL12RB2 IL15 IL17A IL17F IL17RA IL18 IL1A IL1B IL1R1 IL2 IL22 IL22RA1 IL23A IL26 IL27 IL27RA IL3 IL31 IL4 IL5 IL6 IL6R IL6ST IL7 IL9 INHBA INHBE INS INSR IRF8 IRF9 IRS1 ITGA3 ITGA4 ITGA6 ITGB1 JAG1 JAK1 JAK2 JAK3 JUN JUNB KCNA1 KDM3A KDR KITLG KL KLF2 KLF4 KLF5 KLK8 KLRB1 KPNB1 KRIT1 LAMC2 LARGE1 LBP LCE1A LCN2 LEFTY2 LEP LEPR LIFR LIN28B LOX LPAR2 LRP6 LRP8 MACO1 MACROH2A1 MADCAM1 MANF MAP2 MAP2K1 MAP3K1 MAPK1 MAPK3 MAPK7 MAPK8 MAPK9 MARK2 MBOAT4 MBP METTL1 MKS1 MMP13 MNX1 MOG MPL MSN MUC1 MX1 MYB MYC MYCN MYD88 MYO15A MYOD1 NANOG NCR3 NDST2 NEFH NF1 NF2 NFATC2 NFIC NGF NHERF1 NKX2-5 NNAT NODAL NOTCH1 NPB NPY NR2E3 NR3C1 NR3C2 NRL NSD1 NTF3 NTF4 NUDT6 NUP210 OLIG1 OLIG2 OPALIN OSM OSMR PAX2 PBRM1 PDCD1 PDGFB PHF19 PIAS1 PIAS3 PIM3 PLA2G1B PLA2G4A PLAT PLEK PLEKHA4 PLP1 POMC POU5F1 POU5F1B PPARGC1A PPP1R12A PPP1R14A PPP1R3C PRMT1 PROK1 PROKR1 PSMA2 PTCH1 PTH PTHLH PTPN11 PTPN3 PTPN6 PTPRC PXN RAC1 RAG2 RB1 RDX REG1A REG3G RNF130 RPS6KA3 RTN4 RUNX2 S100A7 SAA1 SAA2 SAA4 SATB2 SERPINA3 SERPINE1 SFTPB SLC11A1 SLC18A3 SLC30A1 SLC30A5 SLC30A6 SLC30A7 SLC39A4 SLC39A8 SLC6A8 SMAD1 SMN1 SNCG SOAT1 SOCS1 SOCS2 SOCS3 SOCS6 SOCS7 SOD1 SOD2 SORT1 SOX1 SOX2 SPECC1L SPINK1 SPTBN1 SRF SSBP3 STAP1 STAT1 STAT2 STAT3 STAT4 STAT5A STAT5B STAT6 STRA8 SUPT20H SURF6 SYS1 TAC1 TAF5 TBX19 TBX21 TBX3 TCL1A TFEB TFF1 TFF3 TFPT TGFA TGFB1 TGFBI TH THPO TIMP1 TLR4 TMCC1 TMEM131 TNF TNFRSF1A TP53 TRADD TRIM10 TRIM15 TRIM26 TRIO TTC9B TYK2 UBE2D3 USP5 UTF1 VCAM1 VDR VIP VIPR2 VSIR WDR77 WNT11 WNT3A WNT4 WNT5A WNT8B WT1 XPO1 ZFP42 ZFP57 ZNF569 ZSCAN12

Column: Data_Sheet1.XLSX-Sheet1-IL-6
Caption: Click here for additional data file
Genes (494): A2M ABCA3 ABCC3 ADCY10 ADIPOQ ADORA2B AGT AHR AKT1 AKTIP ALB ANG ANPEP ANXA2 APCS APOB APOE APP AR ATF1 ATF3 ATIC ATP2A2 B2M BAX BCL2 BCL2L1 BCL6 BEST1 BGLAP BHLHE23 BLCAP BMP2 BMP6 BUD23 C3 C5AR1 CASP1 CASP3 CASP8 CCL1 CCL11 CCL13 CCL17 CCL18 CCL2 CCL20 CCL22 CCL3 CCL4 CCL5 CCL7 CCL8 CCN2 CCND1 CCR1 CCR2 CCR5 CCR6 CCR7 CD14 CD163 CD19 CD1A CD2 CD209 CD27 CD28 CD33 CD34 CD38 CD4 CD40 CD40LG CD44 CD46 CD58 CD68 CD69 CD79A CD80 CD83 CD86 CD8A CDKN1A CDX2 CEBPB CEBPD CISH CLEC7A CNTF CNTFR CORT CREB1 CRH CRP CSF1 CSF1R CSF2 CSF3 CSF3R CSH1 CSH2 CSHL1 CTF1 CTLA4 CTXN2 CX3CL1 CX3CR1 CXCL1 CXCL10 CXCL12 CXCL2 CXCL3 CXCL5 CXCL6 CXCL8 CXCL9 CXCR2 CXCR3 CXCR4 CYFIP2 DCN DDIT3 DEFB4A DNMT3B DUSP1 DUSP16 DUSP22 EBI3 EDN1 EDNRB EGFR EIF2AK2 ELANE ENO2 ENTPD2 EPO ERG ERVW-1 ESR1 F10 F3 FASLG FGF1 FGF2 FGF7 FGL1 FLI1 FLT3 FOLH1 FOS FOSL1 FOXO1 FOXP3 FSTL1 FUT2 GAB2 GADD45B GAS6 GFAP GHR GHRL GLI2 GLS GNL1 GRB2 GRM5 HAMP HCK HDAC9 HEMGN HGF HIF1A HJV HMGB1 HMOX1 HP HPR HSBP1 HSD17B6 HSF1 HSF2 HSF4 HSP90AA1 HSP90B1 HSPA4 HSPB1 HSPD1 ICAM1 IDO1 IFNA1 IFNA2 IFNB1 IFNG IFNGR1 IGF1 IGF2 IGFBP4 IKBKB IL10 IL10RA IL11 IL11RA IL12A IL12B IL12RB1 IL12RB2 IL13 IL15 IL17A IL17D IL17F IL17RA IL17RC IL18 IL18R1 IL1A IL1B IL1R1 IL1R2 IL1RAP IL1RN IL2 IL20 IL21 IL22 IL23A IL23R IL25 IL26 IL27 IL27RA IL2RA IL2RB IL2RG IL3 IL31 IL32 IL33 IL33R IL3RA IL4 IL4R IL5 IL6R IL6ST IL7 IL9 INS IRAK1 IRAK4 IRF1 IRF3 IRF4 IRF5 IRF7 IRF9 ISYNA1 ITGA2 ITGA4 ITGA5 ITGAL ITGAM ITGAX ITGB1 ITGB2 ITGB3 JAK1 JAK2 JAK3 JUN JUNB KCNA3 KITLG KL KLHL2 KNG1 LBP LCN2 LEP LEPR LHCGR LIF LIFR LMO4 LMX1B LTA LY96 MAF MAP2K1 MAP2K6 MAP3K14 MAP3K8 MAPK1 MAPK14 MAPK3 MAPK8 MAPK9 MCL1 MET MFN2 MIF MITF MKS1 MMP1 MMP10 MMP12 MMP13 MMP14 MMP2 MMP3 MMP9 MOG MPL MPO MRC1 MS4A1 MT1A MTDH MUC1 MUC19 MUC4 MYC MYD88 NAMPT NANOS2 NELFCD NEU3 NFATC1 NFKB1 NFKB2 NFKBIA NFKBIZ NGF NOD2 NOS2 NOS3 NOTCH1 NPPA NPPB NR1I2 NR3C1 NUDT6 ORM1 ORM2 OSM OSMR PAM PCLAF PCNA PDC PDGFA PDLIM7 PHB1 PIAS1 PIAS3 PIM1 PLA2G2A PLIN2 PMAIP1 PMP22 POMC PPARA PPARG PRKAA2 PRKAR2A PRKCA PRKG1 PRKG2 PRL PROS1 PRPH PSIP1 PTGS2 PTH PTHLH PTPN11 PTPN3 PTPRC PTX3 RAB5A RAB5B RAB7A RAG2 RB1 RBPJ RDH11 REG1A REG3A REL RELA RELB RETN RGMB RORC RUNX2 RXRA S100B SAA1 SAA2 SAA4 SCGB1A1 SCNN1A SDC1 SELE SELL SELP SENP1 SERPINA3 SERPINE1 SETBP1 SETD2 SH2D1A SLC10A1 SLC39A14 SLC40A1 SLC5A5 SLCO1B1 SMAD2 SMG1 SOAT1 SOCS1 SOCS2 SOCS3 SOCS7 SOS1 SP7 SPG7 SPINK1 STAT1 STAT2 STAT3 STAT5A STAT6 STEAP4 SUPT20H TAT TBX21 TEC TFCP2 TFPT TFRC TGFA TGFB1 TGFB2 TGFBI THBD THPO THY1 TIMP1 TLR1 TLR10 TLR2 TLR3 TLR4 TLR5 TLR6 TLR7 TLR8 TLR9 TMCC1 TNF TNFAIP6 TNFRSF11A TNFRSF11B TNFRSF13C TNFRSF1A TNFRSF1B TNFRSF9 TNFSF11 TNFSF13B TNXB TONSL TP53 TPO TPSG1 TRAF2 TRAF6 TSHR TTC9B TUT4 TYK2 UBASH3B UCN UTRN VAV1 VCAM1 VEGFA VIL1 VIP VTN XG XIAP

Column: Data_Sheet1.XLSX-Sheet1-IL-11
Caption: Click here for additional data file
Genes (288): ACOD1 ACP3 ADA ADCY10 ADCYAP1 AKAP12 ALK ANGPTL4 AREG ATP5F1A BANF1 BCL2 BCL2A1 BCL2L1 BGLAP BIRC5 BMP2 BTG2 C15orf62 CALCR CARD8 CASP9 CAVIN1 CCL1 CCL14 CCL27 CCL4 CCL5 CCL7 CCN1 CCN2 CCN4 CCND3 CCNK CCNT1 CCNT2 CCR5 CD34 CD4 CD72 CD74 CDC123 CDH13 CEBPB CEBPD CGNL1 CHIA CIT CLC CLCA1 CLCF1 CLEC11A CNTF CNTFR COX7B CSF1 CSF1R CSF2 CSF3 CSF3R CTF1 CTNNB1 CTXN2 CX3CL1 CXCL2 CXCL8 CYFIP2 CYP11A1 CYP19A1 DCTN3 DDT DKK2 DLK1 DMP1 DNMT1 DUSP1 EFNB1 EGF EP300 EPAS1 EPO ESR1 FAU FGF1 FGF2 FGF20 FGF7 FGF9 FLT3 FN1 FOSL1 FOSL2 FOXC2 FOXF2 FSHB GALT GATA1 GATA2 GDF2 GDNF GNAI2 GPRASP3 GPX7 GSK3A GSK3B HBG1 HBG2 HDAC1 HDAC11 HGF HGS HINT1 HNF1B HOXA10 HRAS HS6ST2 IBSP ICAM1 IFNAR1 IFNAR2 IFNG IGF1 IL10 IL10RA IL11RA IL12A IL12B IL13 IL13RA1 IL13RA2 IL15 IL16 IL17A IL17D IL17RA IL18 IL1A IL1B IL1R1 IL1R2 IL2 IL25 IL27 IL27RA IL2RG IL3 IL33 IL4 IL4R IL5 IL6 IL6R IL6ST IL7 IL9 INHBA INHBE INS ITGA2 ITGA5 ITGB3 JAK1 JAK2 JAK3 JUN JUNB KITLG KL KRT81 LBP LCN2 LEP LEPR LIF LIFR LOX LPL LPP LRP6 LTB MAP2K1 MAP2K2 MAP3K3 MDFI MKS1 MLN MMP12 MMP13 MMP14 MMP2 MMP9 MPL MPO MRAP MYOD1 NAAA NDOR1 NEK8 NF2 NFKBIB NLK NPY NR0B1 NR4A1 OMD ORM1 OSM OSMR PCDH7 PF4 PIAS3 POMC PPARG PPARGC1A PPIB PPIG PRPF31 PSMA7 PSPN PTGS1 PTH PTH1R PTHLH PTPN11 PTPN6 PTPRC PTPRJ PTX3 RAC1 RAG2 RAP1B RCAN1 REG4 RNF31 ROBO1 RPL13A RPS6KA3 RUNX2 SAA1 SAA2 SAA4 SERPINA3 SFTPB SH2B3 SIGLEC1 SLC6A8 SMAD1 SMAD2 SMAD4 SMAD7 SMN1 SOAT1 SOCS3 SOD1 SOD2 SOST SP7 SPECC1L SPINK1 STAT1 STAT3 STAT5A STAT6 SUPT20H TEK TFF1 TFF3 TGFB1 TGFB3 TGFBI TGFBR1 THPO TIMP1 TIMP3 TMCC1 TMOD3 TNF TNFRSF11A TNFRSF11B TNFRSF13C TNFSF11 TNK2 TNR TTC9B TYK2 VIPR2 XG ZNF229

Column: Data_Sheet1.XLSX-Sheet1-TNF
Caption: Click here for additional data file
Genes (496): ABCA1 ABCF1 ACAT1 ACAT2 ADAM12 ADAM17 ADAM9 ADIPOQ AKT1 ALB ALOX5 AMH ANGPT2 ANGPTL4 APLN APOE APP AR ARHGDIB ATF2 BAG4 BAX BCL10 BCL2 BCL2L1 BCL3 BDNF BIRC2 BIRC3 BMP2 BMP3 BMP4 BPI BTK C5AR1 C5AR2 CA2 CALCRL CAP2 CARD11 CASP1 CASP10 CASP3 CASP5 CASP8 CAV1 CCL11 CCL13 CCL17 CCL19 CCL2 CCL20 CCL21 CCL22 CCL4 CCL5 CCN2 CCN4 CCND1 CCR1 CCR2 CCR3 CCR5 CCR6 CCR7 CD14 CD1A CD2 CD207 CD247 CD27 CD274 CD28 CD38 CD4 CD40 CD44 CD55 CD58 CD59 CD68 CD69 CD70 CD80 CD83 CD86 CD8A CDH1 CDX2 CEBPB CEBPD CFLAR CHUK CIDEA CLDN5 CLEC4A CLEC7A COL1A2 COPS5 CORT CRH CRP CSF1 CSF2 CSF3 CTLA4 CX3CL1 CX3CR1 CXCL1 CXCL10 CXCL11 CXCL12 CXCL13 CXCL8 CXCL9 CXCR2 CXCR3 CXCR4 CYBA CYBB CYFIP2 CYP19A1 CYP2E1 DDR2 DECR1 DEFB4A DUSP1 DUT EDA EDAR EDN1 EDNRB EFNA1 EGF EGFR EGR1 ELAVL1 EPOR ERG ESAM F11R F3 FADD FANCA FAS FCER2 FCGRT FGF7 FGL2 FN1 FOS FOSL1 FOXC2 FOXP2 FOXP3 FPR1 FPR2 GADD45A GADD45B GAS6 GAST GBP1 GDF15 GFAP GHR GHRL GLI2 GPR135 GPR84 GZMB HGF HIF1A HLA-B HLA-DRB1 HLA-G HMGB1 HMOX1 HPGD HSF1 HSP90B1 HSPA4 HSPB1 HSPD1 ICAM1 ICAM2 ICOS ICOSLG IDE IDO1 IFNA1 IFNA2 IFNB1 IFNG IFNGR1 IFNGR2 IGF1 IKBKB IKBKG IL10 IL10RA IL11 IL12A IL12B IL12RB1 IL13 IL15 IL17A IL17F IL17RA IL18 IL1A IL1B IL1R1 IL1RN IL2 IL21 IL22 IL23A IL27 IL2RA IL2RB IL3 IL32 IL33 IL33R IL3RA IL4 IL4R IL5 IL6 IL6R IL7 IL9 INS IRAK1 IRAK2 IRAK3 IRAK4 IRF1 IRF3 IRF5 IRF7 IRS1 ITGA4 ITGAL ITGAM ITGAX ITGB1 ITGB2 JAK2 JUN KAT5 KCTD10 KDR KIT KITLG KRR1 LBP LCN2 LEP LIF LITAF LPL LTBR LY6E LY96 MADCAM1 MALT1 MAP2K1 MAP2K3 MAP2K4 MAP3K1 MAP3K14 MAP3K5 MAP3K7 MAP3K8 MAP4K4 MAPK1 MAPK14 MAPK3 MAPK8 MAPK9 MAPT MEFV MET MIF MMP1 MMP12 MMP13 MMP14 MMP17 MMP2 MMP21 MMP28 MMP3 MMP9 MOG MPO MSX2 MUC1 MUC19 MUC2 MUC7 MUSK MYC MYD88 MYH6 MYOD1 MYOG NCAPG2 NCR3 NELFCD NFAT5 NFATC2 NFKB1 NFKB2 NFKBIA NFKBIB NFKBIE NFKBIL1 NGF NLRP1 NOD1 NOD2 NOS2 NOS3 NOTCH1 NOTCH4 NOX4 NR4A1 OCLN OLR1 OPRM1 OSM PARP1 PCK2 PCLAF PDGFA PIGR PIK3R1 PIKFYVE PLA2G1B PLA2G2A PLA2G4A PLAU PLOD1 PMPCB PPARA PPARG PRKCA PRKCZ PRL PRLR PROC PRTN3 PSMC3 PTEN PTGES PTGS2 PTPN11 PTPRC PTX3 RAMP2 RBP4 REL RELA RELB REN RETN RICTOR RIGI RIPK1 RIPK2 RIPK3 RUNX2 S100A11 S100A8 S100B SAA1 SART3 SDC1 SELE SELL SELP SERPINB2 SERPINE1 SERPINF1 SH2D1A SLC10A1 SLC2A1 SLC2A2 SLC2A4 SLC34A2 SLC5A11 SLC7A2 SLC9A8 SMARCA2 SMPD1 SMPD2 SNCG SOCS1 SOCS3 SOD1 SOD2 SOD3 SP1 SP7 SPG7 SPHK1 SPI1 SRA1 SREBF1 SST STAT1 STAT3 STAT6 STK39 SUPT20H SYK TAB1 TAB2 TAC1 TANK TAOK2 TBP TBX21 TFPT TGFA TGFB1 TGFB2 TGFBI TGFBR2 THBD TIA1 TIAL1 TIMP1 TIMP3 TK1 TLR1 TLR2 TLR3 TLR4 TLR5 TLR6 TLR7 TLR8 TLR9 TNFAIP3 TNFAIP6 TNFRSF10A TNFRSF10B TNFRSF10C TNFRSF11A TNFRSF11B TNFRSF12A TNFRSF13B TNFRSF13C TNFRSF14 TNFRSF17 TNFRSF18 TNFRSF1A TNFRSF1B TNFRSF25 TNFRSF4 TNFRSF6B TNFRSF8 TNFRSF9 TNFSF12 TNFSF13 TNFSF13B TNFSF18 TNFSF4 TNFSF8 TNFSF9 TNXB TP53 TRADD TRAF1 TRAF2 TRAF3 TRAF5 TRAF6 TREM1 TRPC1 TRPC4AP TSLP UBA52 UBASH3B UBE2N UCP1 UCP2 VCAM1 VEGFA VIP WDR48 XIAP

Column: Data_Sheet1.XLSX-Sheet1-GH-1
Caption: Click here for additional data file
Genes (294): ABCB6 ABCC8 ACKR1 ADAMTS2 ADCY2 ADRA1D ADRM1 AFMID AFP AKR1B10 ALB AMFR AMH AMPD1 ANK3 AOC2 ARHGEF7 B4GALT3 BANF1 BCL2L11 BMP1 BTK BTRC CACNA2D1 CACNG1 CALCA CAPN1 CASP3 CCK CD46 CD7 CD79B CFD CFTR CGA CGB1 CGB2 CGB5 CGB7 CGB8 CHGA CHRNB1 CISD2 CLCN1 CNTN5 COL1A1 COL1A2 COL2A1 COL3A1 COL6A1 COL6A2 COL7A1 CORT CR2 CRH CRP CRYAA CRYBA1 CSF3 CSH1 CSHL1 CSNK1G3 CST7 CYFIP2 CYP19A1 CYP8B1 DLK1 DMPK DNAJB6 DNAJC8 DUT EGFR EIF3I ELF5 ELK3 ELSPBP1 ERBB2 ERLEC1 ERVW-1 F2 F8 FABP7 FAXDC2 FGF2 FN1 FOS FOXA1 FOXA2 FOXA3 FOXL2 FOXM1 FSHB FZD1 FZD3 GAA GALK1 GAST GBA2 GC GCG GCHFR GGH GH2 GHR GHRH GHRHR GHRL GHSR GIPC1 GIPC2 GIPC3 GK GNAS GNRH1 GORAB GOT1 GRHL3 GRP GSPT1 GYPC HADH HCRT HESX1 HNF1A HNF4A HNRNPU HOXA2 HOXB6 HOXC9 IFI6 IFNA1 IFNA2 IFNB1 IFNG IGF1 IGF1R IGF2 IGF2BP2 IGFALS IGFBP1 IGFBP2 IGFBP3 IKZF1 IKZF2 IKZF3 IKZF4 IKZF5 IL6 INS IRF6 JUP KCNE3 KCNIP3 KCNJ11 KDR KNTC1 LECT2 LGALS1 LHB LHCGR LHX3 LHX4 LIG3 LIG4 LMNA LMNB1 LNPK MAN1B1 MANBA MANEA MAPK3 MAPRE2 MCHR1 MEN1 MKS1 MNX1 MPZ MRGPRX2 MYL4 NALF2 NDST1 NDST3 NECTIN1 NEIL1 NEU3 NF1 NFIA NFIB NFIX NGFR NKTR NKX2-1 NPAT NPB NPBWR1 NPBWR2 NPTN NT5C OGN ONECUT1 P4HB PAEP PAM16 PANX3 PCBD1 PCDH7 PCSK2 PDGFB PDX1 PFDN5 PITX2 PLOD1 POMC POSTN POU1F1 POU3F2 PPP1R3A PPT1 PRELP PRL PRLR PROP1 PTH PTPN3 PTPN6 PTPRJ RASGRF1 RETN RGS19 RNF130 RP1 RPLP0 RUNX1T1 SCN4A SCT SFTPA1 SHANK1 SHANK2 SHC1 SHC2 SHOX SIAH1 SLC4A1 SMARCD2 SMS SMUG1 SNED1 SNTG2 SOCS2 SOD1 SORD SP1 SP2 SP7 SPINK5 SREBF1 SST SSTR1 SSTR2 SSTR3 SSTR4 SSTR5 STAT5A STAT5B SYN3 TAPT1 TEAD3 TGM1 TGM2 THRA TK1 TK2 TLR1 TLR2 TMEM263 TMEM60 TNF TNFRSF14 TNFSF10 TP53 TRH TRIM37 TSHB TTR USH2A VEGFA VIP WDR11 WFDC12 WRN ZCCHC12 ZMPSTE24 ZNF384 ZNF584

Column: Data_Sheet1.XLSX-Sheet1-CSF-2
Caption: Click here for additional data file
Genes (484): ABCG1 ADCY10 AHCYL2 AKT1 ALB ALDH18A1 ALDH1A2 ALOX5 ALOX5AP AMACR ANPEP ANXA5 ARG1 ARHGEF7 ATF1 AVIL B2M BAMBI BANF1 BAX BCL2 BCL2L1 BCL2L11 BCL3 BCR BIRC3 BIRC5 BIRC7 BLCAP BTK C4A C5AR1 CASP3 CBFA2T3 CCL1 CCL11 CCL13 CCL17 CCL18 CCL19 CCL2 CCL20 CCL22 CCL3 CCL4 CCL5 CCL7 CCND3 CCR1 CCR2 CCR3 CCR5 CCR6 CCR7 CCR8 CD14 CD163 CD19 CD1A CD1B CD1C CD1D CD2 CD207 CD209 CD274 CD28 CD33 CD34 CD36 CD38 CD4 CD40 CD40LG CD44 CD58 CD68 CD69 CD7 CD80 CD83 CD86 CD8A CEACAM8 CEBPB CEBPE CES1 CES2 CES3 CES4A CES5A CLEC11A CLEC4A CLEC7A COL8A2 CR1 CREBBP CSAD CSF1 CSF1R CSF2RA CSF2RB CSF3 CSF3R CSNK1A1 CTAG1B CTLA4 CTXN2 CUX1 CXCL1 CXCL10 CXCL12 CXCL5 CXCL8 CXCL9 CXCR2 CXCR3 CXCR4 CYBB CYFIP2 DCSTAMP DEFB1 DEFB4A DTWD2 DUSP1 DUSP2 DYNC1I2 DYNLL1 EDRF1 EFNA2 EGF EGR1 ELANE ELF1 ELF4 EP300 EPCAM EPO EPOR EPX ERBB2 ERG ESD ETS1 ETS2 EVPL FABP6 FAS FASLG FCAR FCER2 FCGR2A FCGR2C FCGR3B FER FES FGF1 FGF2 FGF7 FLT1 FLT3 FLT3LG FOS FOSL1 FOXP3 FUT4 FYB1 GAST GATA1 GATA2 GLI2 GOT2 GRB2 GYPB GZMB H2BC15 HCK HCST HDC HEMGN HGF HLA-A HLA-DPB1 HNRNPD HPCA HSPG2 ICAM1 ICAM3 ICOSLG IFNA1 IFNA2 IFNB1 IFNG IFNGR1 IGIP IKBKB IL10 IL10RA IL11 IL12B IL13 IL13RA2 IL15 IL15RA IL17A IL17D IL17F IL17RA IL17RC IL18 IL19 IL1A IL1B IL1R1 IL1RN IL2 IL20 IL21 IL22 IL23A IL24 IL25 IL26 IL2RA IL2RB IL2RG IL3 IL33 IL33R IL3RA IL4 IL4R IL5 IL5RA IL6 IL6R IL7 IL7R IL9 IL9R INPP5D INS IRAK1 IRF2 IRF3 IRF8 ISOC1 ITCH ITGA1 ITGA2B ITGA4 ITGA5 ITGAE ITGAL ITGAM ITGAX ITGB1 ITGB2 ITGB3 JAK1 JAK2 JAK3 JUN JUNB KAT5 KDR KIT KITLG KL KLRK1 LAIR1 LAMP3 LCP2 LIF LILRB1 LILRB4 LMNA LTA LTF LY75 LYN MAGEA3 MAK MAP2K1 MAP3K8 MAPK1 MAPK14 MAPK3 MAPK8 MAPK9 MARCKS MCL1 ME1 MICA MICB MIXL1 MKS1 MLANA MMAB MME MMP1 MMP12 MMP9 MPL MPO MRC1 MS4A1 MTDH MUC1 MUSK MYB MYC MYD88 MZF1 NAAA NCAM1 NELFCD NFAT5 NFATC1 NFATC2 NFATC3 NFATC4 NFIA NFKB1 NFKB2 NFKBIA NFKBIB NFKBIE NFKBIZ NOS2 NOTCH2 NR1H3 NR3C1 NRAS NUDC NUDT16L1 OAS1 OSM OSTC PAM16 PCLAF PDCD10 PDCD5 PDE1B PDGFA PF4 PI3 PILRA PIM1 PMEL PMPCB PPP3CA PPP3CB PPP3CC PPP3R1 PPP3R2 PRG2 PRG3 PRKCA PRL PRLR PRRX2 PRSS1 PRSS3 PRSS58 PRSS8 PRTN3 PTAFR PTGS2 PTPN1 PTPN11 PTPN6 PTPRC RAB5B RAF1 REL RELA RELB RGMA RHOA RIPOR2 RNASE2 RNASE3 RPTOR RUNX1 RUNX1T1 SAA1 SART3 SDC2 SDC3 SDC4 SDCBP SELL SELPLG SF1 SFTPB SFTPC SFTPD SHC1 SIGLEC7 SIGLEC9 SIRPA SLC25A44 SLURP1 SOCS1 SOCS2 SOCS3 SOCS4 SOCS6 SOD2 SOX4 SP3 SPANXA1 SPG7 SPI1 SPN SPTA1 STAM STAM2 STAMBP STAT1 STAT3 STAT5A STAT5B STAT6 SULF1 SUPT20H TAB1 TAL1 TAPBP TCHH TCIM TCN1 TEC TFG TFRC TGFB1 TGFB2 TGFBI THPO TIMP1 TLR1 TLR10 TLR2 TLR3 TLR4 TLR5 TLR6 TLR7 TLR9 TMCC1 TNF TNFRSF13C TNFRSF1A TNFRSF21 TNFRSF6B TNFRSF9 TNFSF11 TNFSF8 TNIP3 TONSL TPSG1 TRAF6 TREM1 TSLP TTC9B TYK2 TYR UBASH3B ULBP1 ULBP2 ULBP3 VCAM1 VCAN VDR VEGFA VIL1 WDFY1 WDR48 YBX1 YBX3 ZFP36L1 ZFP36L2 ZNF318

Column: Data_Sheet1.XLSX-Sheet1-Prolactin
Caption: Click here for additional data file
Genes (490): ACTB ADCYAP1 ADIPOR1 ADORA2B AGRP AHR AIP ANXA1 AOPEP AR ARNT ATP2A2 ATP6V0D1 AVP AVPR1B B2M B4GALT6 BAMBI BCL2 BCL6 BDNF BGLAP BMAL1 BMP1 BOC BPY2 CABS1 CALCA CALHM2 CASR CAV1 CCDC170 CCND1 CCND2 CCND3 CD69 CDC5L CDH2 CDKN1B CGA CGB1 CGB2 CGB5 CGB7 CGB8 CHGB CHIT1 CISH CLDN15 CLOCK CNTF CNTFR CNTN5 COL2A1 CORT COX8A CREB1 CRH CRIP1 CSF2 CSH1 CSHL1 CSN1S1 CSN2 CSN3 CSNK1G3 CSRP1 CSRP2 CST8 CTNNB1 CTSB CYFIP2 CYP11A1 CYP19A1 CYP3A5 CYP3A7 DBT DCD DDC DEAF1 DLK1 DRD2 DRD3 DRD4 DRD5 DUSP29 EDN3 EGF EGR1 EIF2B1 ELF5 ELSPBP1 EP300 EPOR ESR1 ESR2 ESRRA ESRRB ESRRG ETS1 ETV6 FASLG FAU FER FGF10 FGF3 FGF4 FGF7 FGFR2 FMO5 FOS FOSL2 FOXJ1 FOXP3 FSHB FSHR FSTL3 GADD45G GAL GALR1 GAST GATA2 GATA4 GCG GFAP GFRA1 GFRA2 GFRA3 GFRA4 GH1 GH2 GHR GHRH GHRHR GHRL GHSR GNAI2 GNAS GNRH1 GNRH2 GNRHR GOT2 GPHA2 GPHB5 GPR39 GPR50 GRP GSDME HBEGF HDC HESX1 HIF1A HMOX1 HOXA11 HOXC9 HPD HPGD HPR HRH2 HSD17B1 HSD17B2 HSD17B7 HTR1A HTR1B HTR2A HTR2C HTR3A ICAM1 IDH1 IDO1 IFI30 IGF1 IGF2 IGF2BP1 IGF2BP2 IGFBP1 IGFBP3 IHH IKZF1 IKZF2 IKZF3 IKZF4 IKZF5 IL1A IL2 IL2RA IL2RB IL2RG IL6 IL7 IL7R INHBE INS IRF1 IRF6 IRS2 ITGA1 ITGA9 ITGB7 JAK1 JAK2 JAK3 JARID2 JUN KCNH6 KCNH7 KCNJ10 KDR KEL KNG1 KRT16 LACTB LALBA LATS1 LATS2 LEFTY1 LEFTY2 LEP LGALS1 LHB LHCGR LHX3 LHX4 LIFR LMO2 LMO3 LPL LPO MANEA MAPK6 MBOAT4 MC3R MC4R MCHR1 MEN1 MIPOL1 MLST8 MMP1 MMP2 MMP9 MOGS MRGPRX2 MRS2 MSMB MTNR1A MTNR1B MYC NAALADL2 NAB2 NCAM1 NCOA3 NDUFAF4 NEK3 NELFE NEU3 NF1 NGF NGFR NKX2-1 NMU NPAS1 NPAS2 NPBWR1 NPBWR2 NPFF NPVF NPW NPY NR3C1 NR3C2 NR4A1 NTRK1 NTRK2 NTRK3 NTS NUDT6 ODC1 OGFR OPRD1 OPRK1 OPRL1 OPRM1 OPRPN OSM OTP OTX2 OXT OXTR P2RY8 PAK2 PAPPA PAQR5 PAQR6 PAQR9 PBX1 PCNA PCSK4 PDE4C PDYN PECR PELP1 PER1 PGR PIAS1 PIAS3 PIK3R1 PIM1 PIP PIP5KL1 PLA2G1B PLD1 PLOD1 PLOD2 PMAIP1 PNOC POMC POU1F1 POU2F1 POU6F1 PPARA PPIB PPP2R5B PPT1 PPY PRB3 PREB PRF1 PRKAR1A PRKAR2A PRKAR2B PRLH PRLHR PRLR PROP1 PTH PTH2 PTP4A1 PTP4A2 PTP4A3 PTPN1 PTPRN2 PTTG1 RALGAPA1 RAPH1 REN RLN1 RLN2 RLN3 RNF122 RP1 RPL11 RPL12 RPL15 RPL18 RPL18A RPL22 RPL23 RPL27 RPL27A RPL28 RPL29 RPL3 RPL30 RPL31 RPL34 RPL35 RPL35A RPL36 RPL37 RPL37A RPL38 RPL3L RPL4 RPL5 RPL6 RPL7A RPL8 RPL9 RPLP0 RPLP1 RPLP2 RPS10 RPS13 RPS14 RPS15 RPS15A RPS16 RPS17 RPS19 RPS20 RPS21 RPS23 RPS24 RPS28 RPS29 RPS3 RPS5 RPS6 RPS7 RPS8 RPS9 RRAS RUNX2 RWDD3 SAFB SAFB2 SAR1A SCG2 SCGB1A1 SCT SDK2 SEMA7A SERPINA6 SERPINA7 SHBG SIGMAR1 SLC10A1 SLC18A2 SLC30A2 SNED1 SNRPE SOAT1 SOCS1 SOCS2 SOCS3 SOCS7 SOX10 SOX3 SP1 SRC SRP14 SRP19 SRP54 SRP68 SRP72 SST SSTR1 SSTR2 SSTR3 SSTR4 SSTR5 STAT1 STAT3 STAT5A STAT5B STX16 TBX19 TBX21 TEAD1 TEAD3 TF TH THRA TIMP1 TIPRL TLE4 TMED9 TMEM179 TMEM54 TNF TNFRSF11B TNFRSF1B TNFSF11 TNR TOX3 TPH1 TRAF3IP3 TRH TRHDE TRHR TRIM8 TSHB TYK2 UBA52 UBQLN4 UGT1A6 USP6 UTS2 UTS2R VIP WSB1 WT1 ZBTB7A ZCCHC12 ZFHX3 ZFP62 ZFR ZNF250 ZNF584 ZSCAN32

Column: Data_Sheet1.XLSX-Sheet1-OSM
Caption: Click here for additional data file
Genes (471): ABI1 ABI2 ABL1 ABL2 ACAN ACSL1 ACSL3 ACSL5 ADAMTS15 ADAMTS3 ADAMTS4 ADAMTS5 ADGRB1 ADIPOQ AFP AKT1 ALB ALDOB ALK ANGPT1 ANGPT2 AREG ARF6 ARHGDIA ARNT ATF3 AVP B3GALNT1 BAIAP2 BANF1 BCL2 BCL2L1 BCR BIRC6 BMP2 BPY2 BST2 BTK CACNA2D1 CALM1 CAVIN1 CBX1 CBX5 CCL11 CCL13 CCL18 CCL2 CCL21 CCL4 CCL5 CCL7 CCL8 CCM2 CCN4 CCNB2 CCND1 CCND2 CCNK CCR5 CD34 CD4 CD40LG CD80 CD86 CD8A CDC42 CDH1 CDH2 CDIPT CDKN1B CDKN1C CEBPB CEBPD CHIC2 CIB1 CILP CISH CKS1B CLC CLCF1 CLDN2 CLIC1 CNTF CNTFR COL1A1 COL1A2 COL4A1 COL4A2 COL4A3 COL4A4 COL4A5 COL4A6 COL6A2 CREB1 CRLF2 CSF1 CSF2 CSF3 CSF3R CTF1 CTNNB1 CTXN2 CXCL10 CXCL6 CXCL8 CYBB CYFIP1 CYP19A1 CYP7B1 DDT DEFB104A DHFR DIAPH2 DNAJA1 DNMT1 DOCK1 EEF1A2 EFNB1 EGF EGFR EGLN1 EGR1 ELMO2 ELOVL3 ENG EP300 EPAS1 EPHA4 EPM2AIP1 EPO EPOR EPS8 ETV6 F2 F3 F5 FAP FGB FGF1 FGF2 FGF20 FGF4 FGF9 FIP1L1 FLII FLT3 FN1 FOLH1 FOS FOSL2 FOXP3 G6PC1 GADD45A GADD45B GADD45G GDF3 GFAP GHR GPR176 GPX7 GRB2 GRIK1 GYPE HAMP HBG1 HBG2 HDAC1 HGF HGS HIF1A HLA-G HNF4A HNRNPU HP HPR HRAS HYAL2 ICAM1 IFNA1 IFNAR1 IFNAR2 IFNG IFNGR1 IFT172 IGF1 IGFBP3 IL10 IL11 IL11RA IL12A IL12B IL13RA2 IL15 IL17A IL17D IL19 IL1A IL1B IL1R1 IL2 IL22 IL25 IL27 IL27RA IL2RA IL2RG IL3 IL31 IL31RA IL3RA IL4 IL5 IL5RA IL6 IL6R IL6ST IL7 IL7R IL9 INHBE INS INSR ISM1 ITGA6 ITGB1 ITGB1BP1 JAK1 JAK2 JAK3 JARID2 JUN JUNB KCNQ1 KIF1A KITLG KLF4 KRAS KRIT1 KRT16 KRT19 KSR2 LBP LCN2 LDLR LEP LEPR LIF LIFR LMO2 LOX LPA LRP5 LYN MAGEE1 MAP2K1 MAP2K2 MAP2K3 MAP2K4 MAP3K2 MAP3K3 MAP3K4 MAP3K8 MAPK1 MAPK14 MAPK3 MAPK8 MAPK9 MARK2 MCM4 MECP2 MEF2C MICU1 MIXL1 MKKS MMP1 MMP12 MMP13 MMP14 MMP16 MMP2 MMP25 MMP3 MMP9 MPL MUC5B MUSK MYC MYH14 NANOG NCF2 NCKAP1 NCR3 NDC80 NF2 NFATC3 NFKBIA NGF NLK NPM1 NPY NR2F1 NR2F2 NR3C1 NR3C2 NRP1 NRP2 NTRK3 NUDT9 OMD OSMR P2RY8 PCSK9 PDCD10 PDGFRB PDZD2 PDZK1IP1 PER1 PHF21B PIAS3 PIGF PIK3CD PIK3R1 PIM1 PIM2 PLAT PLAU PLAUR PLCB2 PODXL POMC POU5F1 PPAN PPARGC1A PPARGC1B PPIG PRELP PRF1 PRKCD PRKCH PRL PRLR PTGS2 PTK2B PTPN11 PTPN3 PTPN6 RAB5A RAC1 RAC2 RAF1 RAG1 RAG2 RARA RET RETN RHO RHOA RHOJ RIN2 RND1 RNF130 ROCK2 RPS6KA3 RUNX2 S100A1 S100A12 S100A4 S100A7 S100A7A SAA1 SAA2 SAA4 SCGB3A1 SCGB3A2 SEC16A SELE SELP SEMA4B SERPINA10 SERPINA3 SERPINB4 SERPINE1 SFTPB SH2D1A SHB SHC1 SKP2 SLC38A2 SLC6A13 SLC6A7 SLC6A8 SLURP1 SMAD1 SMN1 SMOC1 SMURF1 SNCG SOAT1 SOCS1 SOCS3 SOD1 SOD2 SOST SOX17 SOX2 SOX4 SP1 SPECC1L SPEM1 SPINK1 SRC STAT1 STAT2 STAT3 STAT4 STAT5A STAT5B STAT6 STK25 STMN2 STMN3 STRADA SUPT20H SYNJ2 TAC1 TBX3 TFF1 TFF3 TFRC TGFB1 TGFBI THOC5 THPO THRSP TIMP1 TIMP2 TIMP3 TMCC1 TMEM115 TNF TNFRSF11A TNFRSF11B TNFRSF13C TNFSF11 TNFSF13B TNFSF15 TRIM67 TRPC1 TRPC3 TRPM1 TRPM2 TRPM4 TRPM5 TSPEAR TSSC4 TTC9B TYK2 VCAM1 VCAN VEGFA VIL1 VIM VIP WASF2 WASL WIF1 WNT7B XDH XG ZBTB16 ZNF467

Column: Data_Sheet1.XLSX-Sheet1-csf3
Caption: Click here for additional data file
Genes (484): ABL1 ACKR3 ADAMTS13 ADRB3 AIF1 AKT1 ALOX5 ANG ANPEP AP3B1 ARG1 ARHGDIA ARHGEF1 ARPC2 ART1 ATF1 ATG16L1 ATP1B1 AVIL AZU1 B2M BANF1 BCL11A BCR BIRC3 BIRC5 BLOC1S4 BLOC1S6 BOC BRIP1 C4A C4BPA C5AR1 CALCR CARD16 CARD9 CBFA2T2 CBFA2T3 CBFB CCL11 CCL2 CCL20 CCL21 CCL27 CCL4 CCL5 CCL7 CCNY CCR2 CCR5 CCR6 CCR7 CD14 CD177 CD19 CD1B CD2 CD207 CD276 CD33 CD34 CD38 CD4 CD44 CD46 CD48 CD58 CD7 CD70 CD74 CD83 CD86 CD8A CDAN1 CDH13 CDIPT CEACAM6 CEACAM8 CEBPB CEBPD CEBPE CEBPG CELA1 CFHR1 CFHR3 CIBAR2 CISH CITED4 CLEC11A CLIC1 CNTF CNTNAP1 CORT CR1 CREB3L2 CRH CRYAA CRYBA1 CSF1 CSF1R CSF2 CSF2RA CSF2RB CSF3R CSNK1A1 CTSG CTSL CTXN2 CXCL1 CXCL10 CXCL11 CXCL12 CXCL13 CXCL3 CXCL5 CXCL8 CXCL9 CXCR2 CXCR3 CXCR4 CXCR5 CYBB DDIT3 DEFB103A DEFB103B DGCR2 DKC1 DNAI1 DNAJA2 DRC9 DYNLL1 EBI3 EGR1 ELANE ENTR1 EPO EPOR ERBB2 ERG ESAM ETV6 EVI2A EVPL FANCA FANCB FANCD2 FANCF FANCG FANCI FANCL FANCM FCAR FGF2 FGFR1 FHL2 FLT3 FLT3LG FOXP3 FPR1 FPR2 FPR3 FRY FUS FUT4 FXYD2 G6PC1 G6PC3 GAB1 GALC GALK1 GATA1 GATA2 GFI1 GFI1B GHR GPSM1 GYPB GZMB HAX1 HBS1L HBZ HCK HDC HERC2 HGF HMGB2 HOXA9 HPCA HPS1 ICAM1 ID1 IDUA IFNA1 IFNA2 IFNG IGF1 IGF1R IL10 IL10RA IL11 IL12A IL12B IL12RB1 IL12RB2 IL13 IL15 IL17A IL17B IL17C IL17F IL17RA IL17RC IL17RE IL17REL IL18 IL18BP IL18R1 IL18RAP IL1A IL1B IL1R1 IL1RN IL2 IL22 IL22RA1 IL23A IL23R IL25 IL27 IL3 IL32 IL33R IL3RA IL4 IL4R IL5 IL6 IL6R IL6ST IL7 IL7R IL9 IRAK2 IRF5 IRF8 ISYNA1 ITCH ITGA4 ITGA5 ITGAE ITGAL ITGAM ITGAX ITGB1 ITGB2 ITGB3 ITGB8 JAK1 JAK2 JAK3 JUNB KAT5 KDR KIT KITLG KL KLF1 KRT10 KRT13 KRT15 KRT17 LAMC2 LATS1 LATS2 LEF1 LEPR LIF LIFR LMOD1 LMTK1 LRG1 LRRC23 LTA LTF LY75 LYN MADCAM1 MAEL MAPK14 MAPK3 MAPK8 MECOM MEIS1 MIXL1 MKS1 MLF2 MLH1 MMP9 MOG MPL MPO MSI2 MUC1 MUC12 MUC13 MUC17 MUC2 MUC3A MUC4 MUC5B MUSK MXI1 MYADM MYB MYC MYD88 MYF5 NAAA NBN NCAM1 NCF1 NCF4 NCR2 NCR3 NF1 NFIA NFKB1 NFKB2 NFKBIB NFKBIE NFKBIZ NGFR NKG7 NKX2-3 NKX6-2 NME3 NOD1 NOMO1 NOS3 NPY1R NPY2R NT5C NUP98 OAS1 OLFM2 OLFM4 OSM OSTC P2RX2 P2RY6 PALB2 PAX5 PDZK1IP1 PGD PHOX2B PIGA PIM1 PLA2G2A PLAUR PLSCR1 PLSCR3 PLSCR4 PMPCB PNN POU4F3 PPA1 PRAM1 PRDM16 PRKCB PRKCG PRLR PROK1 PROK2 PROKR2 PROM1 PRRX2 PRTN3 PSMA7 PTHLH PTPN1 PTPN2 PTPRC RAD51C RAG1 RARS1 RASGRP1 RCOR1 REG1A REL RELB RGMA RGMB RGS5 RORC RPN1 RUNX1 RUNX1T1 RUNX3 SAA1 SAA2 SAA4 SATB1 SCN1A SDK2 SELE SELL SELP SELPLG SERPINA1 SERPINA3 SERPINA5 SH3D19 SHC1 SLC12A2 SLC25A44 SLC37A4 SLC9A4 SMARCA2 SNX17 SOAT1 SOCS1 SOCS2 SOCS3 SOCS6 SPI1 SPIB SPN SPTA1 SRC SSB STAT1 STAT3 STAT5A STAT5B STAT6 SYK SYNM TAF15 TAF4 TAL1 TARDBP TBX21 TEC TERF1 TFRC TGFB1 THPO THRA THY1 TINF2 TLR2 TLR4 TLR7 TLR9 TMCC1 TNF TNFRSF1A TNFRSF1B TNFSF15 TNR TOP1 TP53 TSPAN32 TSPOAP1 TSSC4 TTC9B TXNL1 TYK2 UBASH3B UCP1 UTS2R VCAM1 VCAN VEGFA VHL WDR48 WSB2 YTHDF2 YY2 ZFP36L1 ZFPM2 ZNF274 ZNF687 ZNF704
